Paper: PMC8170817
Gene lists read by software from the paper's tables and supplementary files (Rummagene). Names were converted to human gene symbols, whatever the organism studied; row order is not kept.

Column: 12859_2021_Article_4058.nxml--Gene_Name
Caption: available at the NCBI gene database (https://www.ncbi.nlm.nih.gov/gene/). The length of these genes ranges from 4,89**2**  Genes related to lung cancer on human chromosome oneIL6RIL10ATF3GRIK3MYCLPRDX1ENO1
Genes (7): ATF3 GRIK3 IL10 ENO1 IL6R PRDX1 MYCL
